Paper: PMC8375633
Gene lists read by software from the paper's tables and supplementary files (Rummagene). Names were converted to human gene symbols, whatever the organism studied; row order is not kept.

Column: mmc1.doc-1-Exp
Caption: 2-8-HY-SM2_(2)
Genes (6): ATP5PF, F2, F3, F7, F8, F9

Column: mmc1.doc-5-Formula
Caption: 2-8-HY-SM2_(2)
Genes (7): ATP5PF, F2, F3, F5, F7, F8, F9
